Paper: PMC13682389
Gene lists read by software from the paper's tables and supplementary files (Rummagene). Names were converted to human gene symbols, whatever the organism studied; row order is not kept.

Column: mmc1.pdf-0-P1
Genes (7): ANPEP, CD33, CD34, CD7, KIT, PROM1, PTPRC

Column: mmc1.pdf-20-Characteristic
Genes (15): ASXL1, BCOR, DNMT3A, EZH2, GATA2, IDH1, IDH2, NRAS, RUNX1, SF3B1, SRSF2, STAG2, TET2, U2AF1, WT1
